Source: Rummagene, which extracts columns of genes from supplementary tables. Genes are given as human symbols even where the study used another organism, and not in the table's order.

Genes (1756): AACS, AAK1, AASS, ABAT, ABCB6, ABCC3, ABCC8, ABHD17B, ABLIM2, ABR, ABTB2, ABTB3, ACACB, ACKR3, ACOT7, ACOT9, ACOX2, ACP5, ACSF2, ACSM5, ACTBL2, ACTN1, ACVR1B, ADAM22, ADAMTS14, ADAMTS3, ADAMTS5, ADAT2, ADCY7, ADCY8, ADGRA3, ADGRV1, ADIG, ADIPOR2, ADK, ADM2, ADORA1, AGBL4, AGL, AGPAT4, AGTR1, AHCYL2, AHNAK2, AHR, AK7, AKAP3, AKIRIN2, AKNA, ALDH1A1, ALDH1A3, ALDH3B1, ALDH9A1, ALG1, ALKBH5, ALOX15B, ALOX5, ALOX5AP, AMOT, ANAPC13, ANGPTL1, ANK2, ANK3, ANKEF1, ANKK1, ANKLE2, ANKRD37, ANKRD46, ANKS1B, ANO3, ANXA1, ANXA11, ANXA2, ANXA6, AOX1, AP4S1, APOL1, APOL2, AQP4, AR, ARAP1, ARF6, ARHGAP10, ARHGAP22, ARHGAP23, ARHGAP24, ARHGAP28, ARHGEF33, ARHGEF4, ARHGEF9, ARL4D, ARL5A, ARMC2, ARPC1B, ARPC5L, ARRDC2, ARRDC4, ARSJ, ARSK, ASPHD1, ASPRV1, ASRGL1, ASTE1, ASXL3, ATG13, ATG4C, ATIC, ATOSA, ATP10D, ATP1A1, ATP1B3, ATP2C2, ATP6V0E2, ATP6V1B2, ATP7B, ATPSCKMT, ATRNL1, ATXN7L1, ATXN7L3B, AVPI1, AVPR1A, AXIN1, AXIN2, B2M, B3GALNT2, B3GALT2, B3GNT3, B3GNT9, BAG3, BAG6, BAIAP3, BANK1, BASP1, BBC3, BBLN, BBOF1, BBS4, BCAP29, BCAS4, BCDIN3D, BCL2, BCL2L1, BCO2, BEAN1, BEX1, BEX3, BFSP1, BHLHE40, BID, BMAL1, BMERB1, BMP8A, BMP8B, BNC1, BRD2, BTBD17, BTG3, BTNL8, BTNL9, C11orf65, C16orf46, C16orf86, C16orf89, C17orf107, C19orf33, C1orf116, C20orf96, C2CD2, C2CD4A, C2CD4B, C2orf42, C3, C4orf46, C6orf89, C8orf48, C9orf43, CA4, CAAP1, CAB39L, CABCOCO1, CABIN1, CABLES1, CACNA2D2, CACNA2D3, CACNB4, CACNG4, CALCOCO2, CALR, CAMK2N1, CANX, CAPS2, CAPSL, CARD11, CARTPT, CASP12, CAST, CATSPER1, CATSPERE, CAVIN2, CBR3, CBX3, CC2D1B, CC2D2A, CCDC110, CCDC121, CCDC126, CCDC13, CCDC146, CCDC149, CCDC170, CCDC178, CCDC30, CCDC40, CCDC81, CCDC87, CCDC9B, CCL13, CCM2, CCN1, CCNA1, CCND3, CCSAP, CCSER1, CCT8, CD151, CD164L2, CD24, CD276, CD302, CD36, CD55, CD58, CD59, CD74, CDADC1, CDC14B, CDC14C, CDC42BPG, CDC42EP1, CDC42EP2, CDC42EP3, CDC42EP5, CDCP1, CDH11, CDH16, CDH3, CDHR3, CDNF, CDON, CDR2, CDSN, CEACAM6, CECR2, CELF4, CEP126, CEP152, CEP170B, CEP85, CETP, CFAP126, CFAP206, CFAP210, CFAP221, CFAP43, CFAP44, CFAP53, CFAP54, CFAP57, CFAP61, CFAP69, CFAP96, CFB, CGNL1, CHD3, CHEK2, CHI3L1, CHKA, CHRFAM7A, CHRNA7, CHST14, CIB4, CIITA, CIMIP2C, CIMIP6, CITED1, CKB, CKLF, CLCC1, CLCNKA, CLCNKB, CLDN1, CLDN10, CLDN4, CLDN7, CLEC16A, CLEC2B, CLEC5A, CLIC1, CLIP3, CLMB, CLMN, CLN5, CLUL1, CMTM3, CNFN, CNIH4, CNN3, CNOT4, CNST, CNTFR, CNTN3, CNTN5, COG5, COIL, COL23A1, COL25A1, COL4A5, COL4A6, COL8A2, COL9A3, COLEC10, COLEC11, COPZ1, COPZ2, COQ7, CORO1C, CORO2B, COX20, CPAP, CPQ, CPXM1, CRABP1, CRB3, CREB5, CRELD1, CRELD2, CRIPTO, CRY2, CSF2, CSGALNACT1, CSNK1G1, CSRP2, CST6, CSTB, CTH, CTSA, CTSC, CTSD, CTSH, CTSS, CTTN, CTXN1, CUX1, CWH43, CXCL16, CXCL17, CXXC4, CYB561, CYB5D1, CYP1B1, CYP20A1, CYP26B1, CYP27B1, CYP2S1, CYP46A1, CYP7B1, CYSRT1, CYTH3, DBH, DCAF17, DCDC1, DCLK2, DCSTAMP, DDA1, DDB2, DDOST, DENND11, DENND6A, DEPDC1B, DEPTOR, DGKI, DHDH, DHRS3, DHRS7, DHTKD1, DHX29, DHX40, DICER1, DIO1, DIO2, DIPK1A, DIRAS2, DIS3L, DIS3L2, DLG2, DLGAP4, DNAAF1, DNAAF11, DNAAF3, DNAAF8, DNAH6, DNAH7, DNAI7, DNAJB11, DNAJC3, DNAJC5, DNAL1, DNALI1, DNMT3B, DOK6, DOK7, DPP4, DPP6, DPY19L2, DRAM1, DRAXIN, DRC2, DRC9, DSC2, DST, DSTN, DTD2, DTWD1, DTX4, DUOX1, DUOX2, DUOXA2, DUSP19, DUSP23, DUSP4, DUSP5, DUSP6, DVL1, DYNC1I1, DYNLRB2, DYRK3, DZANK1, DZIP3, EBAG9, EBF4, EBI3, ECE1, EDEM1, EDN3, EEF1AKMT3, EEF1B2, EFCAB12, EFCC1, EFHC2, EHBP1L1, EHD2, EIF2B2, EIF4G3, EIPR1, ELAC1, ELAPOR1, ELF3, ELF4, ELK1, ELMO1, ELOA, ELOVL1, ELOVL7, EMCN, EMILIN2, EML1, EML6, EMP2, EMP3, ENDOD1, ENKUR, ENO1, ENPP3, ENTPD2, ENTREP1, ENTREP2, EPHA10, EPHA5, EPHB3, EPHX3, EPOP, ERBB3, ERCC8, ERO1B, ESAM, ESPN, ESRRG, ESYT1, ETFBKMT, ETHE1, ETNK2, ETNPPL, ETV7, EVA1A, EVA1C, EXT1, EXTL2, F8, FAABTP, FAAH, FABP4, FADD, FADS3, FAF2, FAHD2A, FAM114A2, FAM124A, FAM13A, FAM13C, FAM167A, FAM178B, FAM20A, FAM20C, FAM227B, FAM229B, FAM234B, FAM241A, FAM43A, FAM53A, FAM81B, FAM89B, FARP2, FARS2, FAXC, FAXDC2, FBF1, FBLN7, FBXL2, FBXL3, FBXL5, FBXO15, FBXO16, FBXO2, FBXO30, FBXO32, FBXO36, FBXO8, FBXO9, FBXW10, FCGBP, FCGR2A, FCHO1, FDX1, FER1L5, FER1L6, FGF11, FGF12, FGFR2, FHL1, FHL3, FHOD3, FIBCD1, FKBP1A, FKBP4, FLII, FLNA, FLRT1, FLT1, FLT4, FMNL1, FMOD, FN1, FOXA2, FOXE1, FOXJ1, FOXO1, FOXP2, FPGT, FREM2, FRMD5, FSTL3, FTH1, FUBP3, FUT3, FYN, FZD4, FZD8, G0S2, GAB2, GABRB2, GABRB3, GALC, GALE, GALNT10, GALNT17, GALNT18, GAP43, GARNL3, GATAD2A, GBP2, GCFC2, GCK, GCNT2, GCSH, GDF10, GDF15, GFOD2, GGCT, GGTLC1, GHR, GIN1, GJB1, GJB3, GJB6, GLDC, GLI3, GLIS3, GLMN, GLMP, GLRX3, GLS2, GLT8D1, GLT8D2, GLUL, GNA14, GNA15, GNAI1, GNAL, GNG7, GNLY, GNMT, GOLGA1, GOLGA7B, GOLT1A, GORASP1, GP5, GPAM, GPD1L, GPER1, GPM6A, GPM6B, GPR153, GPR155, GPR161, GPRASP3, GPX4, GRAMD1A, GRAMD1B, GRB14, GRB7, GRHL3, GRIK4, GRIN2C, GSN, GSTM3, GTF2E2, GTF2IRD1, GTF3C1, GZF1, H2AC15, H2BC15, H3C6, H4C8, HACD1, HACL1, HAP1, HAPLN3, HCN4, HDAC4, HDHD2, HEBP1, HECTD4, HELZ, HES2, HFE, HFM1, HGD, HGS, HHEX, HIVEP3, HK1, HLA-A, HLA-B, HLA-C, HLA-DMA, HLA-DOA, HLA-DPA1, HLA-DPB1, HLA-DQA1, HLA-DQB1, HLA-DQB2, HLA-DRA, HLA-DRB1, HLA-F, HLA-G, HLF, HMCES, HMGA1, HMGCR, HMGCS1, HMGN5, HNRNPA3, HOGA1, HPGDS, HPN, HPSE, HSBP1, HSD11B2, HSD17B3, HSD17B4, HSD17B6, HSD3B7, HSDL1, HSP90B1, HSPA5, HTR1E, HYCC2, HYKK, HYOU1, ICAM1, ICAM5, ID3, ID4, IDS, IER2, IER5L, IFIT2, IFIT5, IFT140, IFT25, IFT70A, IFT88, IFTAP, IGDCC3, IGDCC4, IGF2BP3, IGFBP6, IGFBPL1, IGSF3, IGSF9, IHO1, IL11RA, IL17D, IL17RD, IL1RAP, IL1RN, IL22RA1, IL4R, IMPA2, IMPACT, INAVA, INF2, INHBC, INPP5A, INPPL1, INSL3, INSYN2B, IP6K3, IPCEF1, IQCE, IQCH, IQGAP2, IQGAP3, IRF5, IRS1, IRS4, ISCA1, ISM1, ITGA1, ITGA3, ITGAM, ITGB2, ITGB4, ITGB8, ITM2A, ITPKC, ITPR1, ITPRIPL2, IVD, IYD, JAK3, JHY, KANK2, KATNAL2, KATNIP, KCNAB1, KCNE3, KCNIP3, KCNIP4, KCNJ13, KCNJ2, KCNK16, KCNK17, KCNK2, KCNK3, KCNN4, KCNQ1, KCNQ3, KCP, KCTD10, KCTD15, KCTD17, KCTD2, KCTD8, KDM4B, KDR, KHDRBS2, KHDRBS3, KIAA1614, KIF19, KIF5A, KIF6, KIT, KIZ, KLC3, KLF16, KLHL2, KLHL8, KLK10, KLK7, KLLN, KMT5A, KMT5B, KRABD4, KRT15, KRT19, KRT222, KRT80, KSR1, KY, L3MBTL4, LAD1, LAMB3, LAMB4, LASP1, LATS2, LAYN, LCA5L, LCLAT1, LCMT1, LCN2, LCP1, LDHD, LDLR, LEKR1, LEMD1, LENG9, LGALS1, LGALS3, LGI3, LGMN, LIFR, LIMCH1, LINGO2, LIPG, LIPH, LIPT2, LLGL1, LMAN2L, LMLN, LMNA, LMNTD2, LMOD1, LNP1, LPAR5, LPCAT2, LPGAT1, LRFN4, LRG1, LRGUK, LRP1B, LRP2, LRP6, LRRC2, LRRC4C, LRRC7, LRRC70, LRRIQ1, LRRIQ3, LRRN2, LRRTM2, LRTOMT, LSR, LURAP1L, LY6E, LY6G6C, LYN, LYNX1, LYRM7, LZTS2, MACC1, MACIR, MACO1, MACROH2A1, MAD2L2, MAFB, MAFF, MAGED2, MAGEL2, MAGI1, MAGI2, MAGI3, MAGT1, MAMLD1, MANF, MAP1LC3A, MAP1S, MAP2, MAP2K6, MAP3K4, MAP3K6, MAP4, MAP6, MAP7D1, MAPDA, MAPK10, MAPK4, MAPKAPK2, MAPKAPK3, MAPKBP1, MAPRE2, MARCO, MARK3, MARVELD2, MAT2A, MATN2, MBOAT2, MCCC2, MCM5, MCUB, MDFIC, MDH1B, MDK, ME1, ME3, MED15, MED20, MED8, MEDAG, MEF2C, MESD, MET, MFGE8, MFSD2B, MGAT3, MGAT4B, MIA3, MICAL2, MID1, MIEF2, MIF4GD, MINDY1, MIOX, MIS12, MISO1, MKRN2, MKS1, MLEC, MLH3, MLLT1, MLLT3, MLXIPL, MMEL1, MMP15, MNDA, MPL, MPPE1, MPPED2, MPZL2, MRC2, MRO, MROH6, MROH7, MROH8, MRPL14, MRS2, MSI1, MSMO1, MSN, MST1R, MT1E, MT1F, MT1G, MT1H, MT1M, MT1X, MTARC1, MTARC2, MTCH1, MTERF4, MTMR11, MTMR4, MTNAP1, MTURN, MUC1, MUC20, MUC21, MVP, MYCL, MYCT1, MYH14, MYH15, MYH3, MYLK4, MYO10, MYO1D, MYO1G, MYO1H, MYRIP, MYT1, N4BP3, NAA40, NAB2, NABP1, NALF2, NAMPT, NAP1L2, NAP1L5, NAT16, NAXD, NCAM1, NCF2, NCOA5, NDFIP1, NDRG2, NEB, NECAB1, NECTIN3, NECTIN4, NEGR1, NEK10, NEK11, NELFCD, NETO2, NEXMIF, NEXN, NFE2L3, NFIA, NFKB2, NFKBIE, NGEF, NIBAN1, NIBAN2, NICN1, NLK, NOD1, NOL4, NOXRED1, NPC1, NPC2, NPR3, NPTXR, NR2C2AP, NRIP1, NSD2, NSMCE3, NSUN4, NT5C2, NT5C3B, NTAN1, NUCB2, NUDT16, NUDT6, NUDT9, NUMB, NUS1, NWD1, NXN, OAZ2, OCA2, OCIAD2, ODAM, OLFM2, OLFM3, OLR1, OPHN1, OPTN, OR2A1, OR2T8, OR2W3, OSCAR, OSCP1, OTOS, P2RY6, PABPC1, PABPC4, PABPC5, PACS2, PAFAH1B3, PAIP2B, PALM, PALM2AKAP2, PAM, PAPOLG, PAPSS1, PAPSS2, PARP8, PAX6, PAX8, PBX4, PC, PCLO, PDE11A, PDE5A, PDE7B, PDE8A, PDE8B, PDE9A, PDGFD, PDIA3, PDIA4, PDIA5, PDIA6, PDK3, PDLIM3, PDLIM4, PDLIM7, PDZK1IP1, PEA15, PEAR1, PEG3, PELI1, PERM1, PERP, PEX11A, PFKFB1, PFKFB3, PGBD2, PGF, PGGT1B, PHF13, PHF19, PHF20L1, PHKB, PHLDA2, PHLDA3, PHLPP1, PHYHIP, PI4K2A, PIANP, PIERCE1, PIGN, PIH1D2, PIK3R3, PIWIL2, PKHD1L1, PKM, PKNOX2, PKP2, PLA2R1, PLAAT3, PLAAT4, PLAU, PLAUR, PLCD3, PLCD4, PLCH1, PLCL1, PLD4, PLEC, PLEKHA4, PLEKHA6, PLEKHD1, PLEKHG4B, PLEKHH1, PLEKHM2, PLEKHN1, PLK3, PLP2, PLRG1, PLSCR3, PLXNA3, PMAIP1, PMS2, PNMA8A, PNPLA5, PNPLA6, POFUT1, POFUT2, POLI, POLR3B, POLR3C, POLR3F, POMT2, PON2, POU2F3, PPARGC1A, PPIL1, PPM1L, PPP1R13B, PPP1R13L, PPP1R1B, PPP1R42, PPP6R3, PPT1, PRDM11, PRDM16, PREX2, PRICKLE1, PRICKLE2, PRIMA1, PRKACB, PRKCE, PRKCQ, PRKG1, PRKN, PRMT9, PROS1, PROX1, PRPS1, PRPSAP1, PRSS16, PRSS22, PRSS23, PRTG, PRUNE1, PSMB8, PSMB9, PSPH, PSTPIP2, PTCH2, PTGR3, PTK2B, PTP4A3, PTPN21, PTPN9, PTPRE, PTPRF, PTPRQ, PTPRU, PWWP3B, PYGM, QDPR, QRICH2, QSOX1, R3HDM1, R3HDM4, RAB1A, RAB32, RABGGTA, RABGGTB, RABL3, RAC2, RAD23B, RAD51D, RADIL, RAG1, RAG2, RALGPS1, RANBP10, RANBP3L, RAP1GAP, RAP2B, RAPGEF2, RARB, RARG, RASD2, RASGEF1A, RASGEF1B, RASGRF1, RASGRP3, RASSF6, RASSF9, RAVER2, RBBP8NL, RBM17, RBM20, RBM47, RC3H1, RCAN2, RCBTB2, RCC2, RDH11, RDH5, RDX, RELB, RENBP, REXO2, RFFL, RFLNB, RFX4, RGCC, RGN, RGS16, RGS17, RGS8, RHOBTB1, RHOG, RIBC1, RIC8B, RILPL1, RILPL2, RIMKLA, RIMKLB, RIN1, RIOX2, RIPK2, RIPOR3, RMDN1, RND2, RND3, RNF144A, RNF149, RNF150, RNF183, RNF220, ROPN1L, RPS2, RPS4X, RPS6KA6, RRP9, RRS1, RSKR, RSPH4A, RSPH6A, RSPO4, RTKN, RTN3, RTN4R, RUBCN, RUNX1, RUNX1T1, RUNX2, RUSC2, RWDD4, RYR1, RYR2, S100A1, S100A10, S100A11, S100A16, S100A4, S100A6, SALL2, SALL4, SAMD1, SAMD15, SAMD5, SAXO6, SCD, SCEL, SCGB2A1, SCML2, SCN1B, SCNN1A, SCPEP1, SCTR, SCUBE1, SCUBE3, SDC2, SDC3, SDC4, SDF2L1, SDSL, SEC62, SEL1L3, SELENBP1, SELENOV, SELPLG, SEMA3D, SEPTIN9, SERINC2, SERPINA1, SETDB2, SETMAR, SFN, SFRP1, SFTPB, SFXN3, SGK1, SH2D3A, SH2D4B, SH2D6, SH3BGRL3, SH3BP1, SH3BP2, SH3RF1, SHANK2, SHROOM4, SIAH2, SIRT4, SKA2, SLC10A4, SLC10A7, SLC15A2, SLC15A4, SLC16A2, SLC18B1, SLC1A2, SLC1A5, SLC20A1, SLC20A2, SLC22A23, SLC22A4, SLC24A3, SLC25A15, SLC25A33, SLC25A37, SLC25A38, SLC25A42, SLC25A45, SLC26A4, SLC26A7, SLC26A9, SLC27A4, SLC27A6, SLC29A4, SLC2A8, SLC33A1, SLC34A2, SLC35B1, SLC35B3, SLC35D2, SLC35F2, SLC35G1, SLC38A12, SLC39A11, SLC39A14, SLC39A7, SLC39A9, SLC3A2, SLC4A4, SLC5A8, SLC7A4, SLC7A6, SLC9B1, SLCO2A1, SLCO4A1, SLITRK5, SLPI, SMAD9, SMARCA2, SMARCAL1, SMIM29, SMIM3, SMO, SMOC2, SNAP25, SNAPC2, SNED1, SNPH, SNRNP25, SNX11, SNX29, SNX4, SNX8, SOCS2, SOD3, SORBS2, SOSTDC1, SOX4, SP110, SPAG5, SPATA12, SPATA17, SPATA2, SPATA4, SPATA7, SPATS2L, SPCS2, SPCS3, SPECC1, SPEF2, SPG7, SPHK1, SPI1, SPINT1, SPOCK2, SPTBN1, SPTBN2, SPX, SRARP, SRCIN1, SRGAP2, SRPRB, ST14, ST6GALNAC3, ST6GALNAC5, ST7, ST8SIA4, STAC, STAM, STARD13, STAT1, STAT5A, STAT6, STBD1, STK17B, STK25, STKLD1, STOX2, STRA6, STX3, STXBP5L, SULT1A2, SULT1C4, SULT2B1, SUOX, SUSD4, SUSD5, SYDE2, SYN1, SYNDIG1, SYNDIG1L, SYNE1, SYNGR2, SYNGR3, SYNM, SYNPO, SYP, SYT1, SYT12, SYT9, SYTL1, SYTL3, SYTL5, TACSTD2, TAF11, TAF1D, TAF8, TAGLN2, TAP1, TAPT1, TATDN2, TAX1BP3, TBC1D19, TBC1D2, TBC1D4, TBCE, TBX22, TCEAL2, TCEAL9, TCEANC, TCF7L1, TCFL5, TCIRG1, TCTA, TCTN1, TDRD6, TEC, TECTA, TEKT4, TENM2, TEX2, TEX261, TFAP2C, TFCP2L1, TFF3, TG, TGFA, TGFBR1, TGIF2, TGM1, TGM2, THAP9, THEMIS2, THNSL1, THOC5, THUMPD1, TIMM29, TIMP1, TIMP4, TLE1, TLE6, TLK2, TLN2, TM2D2, TM4SF18, TM9SF1, TMC6, TMC8, TMCO1, TMED10, TMED4, TMED8, TMEM117, TMEM135, TMEM14B, TMEM150C, TMEM163, TMEM164, TMEM167B, TMEM168, TMEM170B, TMEM171, TMEM184A, TMEM218, TMEM220, TMEM232, TMEM253, TMEM263, TMEM267, TMEM41A, TMEM43, TMEM47, TMEM50B, TMEM53, TMEM64, TMEM79, TMEM92, TMEM98, TMPRSS4, TMPRSS6, TMSB10, TMT1A, TNC, TNFRSF11B, TNFRSF12A, TNFRSF18, TNFRSF1A, TNFRSF21, TNN, TNNI3K, TNS1, TOGARAM1, TOM1L2, TOMM34, TOP6BL, TP53I11, TP53INP2, TPD52L1, TPMT, TPO, TPPP, TPST1, TRA2B, TRAF6, TRAM2, TRAPPC6A, TREM2, TRERF1, TRIM41, TRIM47, TRIM58, TRIM61, TRIM66, TRIP4, TRIT1, TRMO, TRMT10A, TRMT10B, TRMT5, TRMT9B, TRO, TRPC6, TRPM3, TRPV6, TSGA10, TSNAXIP1, TSPAN7, TTC23L, TTL, TTLL7, TTPAL, TTYH2, TUBA4A, TUBA4B, TUBB1, TUBB3, TUBB6, TUSC1, TXNDC15, TXNL1, TYROBP, UBE2E2, UBE2G2, UBE2I, UBE2L6, UBE2O, UBN2, UBQLN4, UGT8, UNC119B, UNC13C, UNC5CL, UNC80, UPP1, USP16, USP20, USP40, USP44, USP46, USP49, UST, VARS1, VASN, VASP, VAT1, VDAC3, VEGFA, VIPR1, VLDLR, VPS16, VWA5A, WASF3, WBP1L, WBP2, WDR20, WDR55, WDR72, WDR93, WFS1, WNT10A, WNT4, WSCD2, WTIP, WWOX, XK, XPA, YBX3, YIPF1, YWHAH, ZBTB2, ZBTB25, ZBTB40, ZBTB5, ZC3H12B, ZC3H12C, ZC3H8, ZC4H2, ZCWPW2, ZFP3, ZFP36L2, ZFP41, ZFYVE19, ZHX3, ZKSCAN5, ZKSCAN7, ZMAT4, ZMYND11, ZMYND15, ZNF180, ZNF197, ZNF20, ZNF22, ZNF280B, ZNF287, ZNF346, ZNF396, ZNF438, ZNF480, ZNF491, ZNF506, ZNF512B, ZNF518A, ZNF518B, ZNF527, ZNF536, ZNF541, ZNF569, ZNF581, ZNF596, ZNF618, ZNF652, ZNF658, ZNF709, ZNF737, ZNF763, ZNF782, ZNF804B, ZNF862, ZNRF2, ZRANB3, ZSCAN1, ZSCAN32, ZSCAN5A, ZYX
Column: Table_1.XLSX-Table_S2-Supplementary_Table_2_TBX22_co-expressed_genes_detailed_results
Caption: subset was prevailingly enriched in various tumorigenesis pathways and immune-activating processes (Figure 5C and **Supplementary Table 5**)  GSEA enrichment detailed results  Click here for additional data file

Paper: PMC7773934
